Gene lists read by software from the paper's tables and supplementary files (Rummagene). Names were converted to human gene symbols, whatever the organism studied; row order is not kept.

Genes (5): SP110, SHISA8, SLC22A3, GRM8, APLP1
Column: pnas.2500356122.sapp.pdf-0-Gene_Name

Paper: PMC12088394
